Paper: PMC5483958
Gene lists read by software from the paper's tables and supplementary files (Rummagene). Names were converted to human gene symbols, whatever the organism studied; row order is not kept.

Column: 13326_2017_129_MOESM1_ESM.xlsx-Described_Gene_Set_G1-AK055101
Caption: involved in some processes related to tumor development. There is also reference set of **1**  Analyzed gene set and reference gene set. This excel file includes 26 genes that compose described gene group G 1 and 135 genes from reference gene group G 2 analyzed in this study. The lists of genes were derived from Finak et al. [48]. (XLSX 33 kb)
Genes (23): ADM, ADRA2A, CD247, CD48, CD52, CD8A, CXCL14, F2RL2, FRZB, GIMAP5, GZMA, HOXA10, ITGBL1, LCP1, OGN, PLAAT1, PLEK, RAI2, RUNX3, SLC40A1, SNTG2, SPP1, VGLL1

Column: 13326_2017_129_MOESM1_ESM.xlsx-Reference_Gene_Set_G2-ACAA2
Genes (128): ACTG2, ADGRF1, ADGRG1, AMD1, AQP9, AR, AREG, ASPM, ATG5, AZIN1, B3GNT5, BCAN, CALB2, CAPS, CCL13, CCN5, CD2, CD3D, CDCA7, CENPF, CENPW, CHEK1, CHML, CLEC4E, CLIP4, COA6, COTL1, CRY1, CTSV, CXCL1, CXCL8, CYBB, CYTH3, E2F8, ECT2, EDN1, EPCAM, ESR1, FAXC, FGF18, GALNT3, GBP5, GJD4, GK, GRB14, GREB1, GTF3C6, GZMB, H1-2, HCST, HLA-A, HLA-F, HTATIP2, IL10RA, IL4I1, IQGAP3, ITGB8, KCNK5, KIF18B, KLF8, KRT23, KYNU, LACTB2, LAP3, LCN2, LGALSL, LRRCC1, MEI1, MMP1, MMP12, MMP7, MRAP2, MS4A4A, MTFR2, MTRES1, MYBL1, NCAPG, NCF2, NDC80, OIP5, ORMDL1, OXR1, PDCD7, PERP, PIP, PLA2G7, PRND, PSMD1, RCAN1, RDH10, RIOK3, RIPK4, ROPN1, RPF2, RPL10, S100A7, S100A8, S100A9, S100P, SACK1D, SCEL, SCGB2A2, SCRG1, SGO1, SHC4, SLAIN1, SLC30A5, SOAT1, SORCS2, SPNS2, SQLE, SRPK1, STK24, STK38L, SUSD3, SYTL1, TCEA3, TFEC, TFF1, TFF3, THEMIS2, TLN2, TRA, UBE2C, UGGT1, XCL1, ZHX2, ZNF165
